Gene lists read by software from the paper's tables and supplementary files (Rummagene). Names were converted to human gene symbols, whatever the organism studied; row order is not kept.

Genes (147): CD86, GK, RAB42, MAN2B1, RAB7B, FPR3, ATP6V0B, HS3ST2, LGALS9, PLD3, HSD3B7, SECTM1, PLEKHO2, ME2, PLA2G15, GPR183, H2BC12, SLC7A8, LY96, RNPEP, GAS7, CD300C, EIF4EBP1, ADPGK, CD14, S100A9, DHRS9, AQP9, IL10RA, HPCAL1, BLVRB, DOK2, HMOX1, PILRA, NAGA, COMMD9, UCP2, DPP4, KMO, CD37, FAM20A, DYSF, CTSD, NINJ2, P2RX4, SLC37A2, MZB1, LAIR1, PIM2, PYCARD, CD33, SLC39A11, CTSG, SAMSN1, FUOM, GLUL, FXYD5, MPP1, SLC15A3, C5AR1, GRN, DERL3, FABP4, SLC31A1, CSF1R, BID, PYGL, CD52, H2BC12L, HCK, LRRC25, BIN2, CD80, SIGLEC7, TTYH3, AP2S1, TREM2, TYROBP, GM2A, NOP10, LCP1, ABHD3, CXCL3, SIGLEC9, RAC2, GPR160, MPEG1, NAMPT, FDX1, ZNF385A, NR1H3, ISG20, LY86, TBC1D2, CCL23, ACE, FCGRT, CYP27A1, TLR1, NFIL3, RARRES1, MCOLN1, RPS6KA1, C2, B3GNT8, HLA-DMA, PEPD, PLAUR, MILR1, SLC43A2, SDC1, FCRL5, FCER1G, C1QA, EPHX1, ARRB2, PPP1CA, HAVCR2, CRYBB1, ACP2, MS4A4A, CXCL8, LEP, CXCL16, TPRG1, MAPK13, HS2ST1, CD28, FXYD6, GLA, PIK3AP1, PLA2G7, CCRL2, SASH3, ABHD12, ATP6V0D2, ACOT13, TPST2, CCL18, SCD, CAPG, IDH1, CD38, NPL, ATP6V0C, LILRB5, TCN2
Column: medi-102-e34918-s004.xlsx-Supplemental_Table_S4-DEGs-Table_S4_The_detailed_information_of_differently_expressed_genes_DEGs

Genes (169): PLN, SLC14A1, EFEMP1, ASPN, SYNM, WASL, HMCN1, PMEPA1, TMEM47, RNF180, CNN3, MGARP, FBXO32, AJUBA, CDH13, PRDM6, MRAP2, OGN, MYH10, SGIP1, COX7A1, MAGEF1, LBH, INMT, NEXN, PLSCR4, YAP1, BGN, LARP6, FSTL1, LDOC1, PDGFA, AEBP1, FMOD, PEAR1, DSEL, PFN2, ENAH, PCDHB16, C1QTNF2, SLC2A10, CALD1, PKDCC, ITGA10, COL16A1, PCDH10, PLS3, EFEMP2, HOMER1, PNMA8A, SGCD, FHOD3, TCF7L1, ITGBL1, CAVIN1, EFS, LNP1, LTBP2, STON1, FRY, CAP2, AOPEP, SUSD5, TRPC1, CSPG4, SLC16A4, PAWR, VCAN, FOXC1, PCDH7, NHS, MPDZ, PRELP, ART4, DDR2, PARM1, SHC4, PGR, AQP1, PDZRN3, PPP1R13L, SUGCT, MICU3, RBMS3, GULP1, MGP, TPM1, SGCB, SPARC, SPRY4, DIXDC1, RCAN2, SMOC2, COL14A1, AOC3, SYNPO2, INHBA, SGCE, NOX4, EXT1, SKI, CALHM5, PRKG1, ECM2, PARVA, MICAL2, DZIP1, CCDC3, FIBIN, ASAP2, LIMCH1, ANO1, CAV2, FZD6, GJA1, AMOTL2, NTN4, FERMT2, MRGPRF, GPRASP1, ST6GAL2, STK38L, PKIG, HAPLN3, SSPN, HSPA2, LHFPL6, CRISPLD1, CSRP2, CHSY3, EFHD1, CDH2, GLT8D2, PXDN, ITGA1, MAP9, TGFB1I1, C11orf96, PCDHGA4, LTBP1, CX3CL1, MFGE8, RGN, PTHLH, PPP1R3C, TSPAN2, PRDM16, COL4A5, RBM20, CYS1, NEO1, RAI2, MSRB3, DKK3, MEGF6, TTLL7, EVA1C, NAP1L3, GATA6, NFIB, FBLN5, SYNC, OXCT1, SLC24A3, ID4, MAP1B, FAM114A1, IGFBP7, TANC1
Column: medi-102-e34918-s004.xlsx-Supplemental_Table_S4-DEGs-Unnamed_1

Genes (316): CYS1, NEO1, FPR3, NTN4, GPRASP1, DSEL, PCDHB16, LRRC25, HMOX1, GK, AOC3, NEXN, MGP, SHC4, PLA2G7, ART4, ASPN, LTBP1, TCF7L1, MGARP, FABP4, SGIP1, EIF4EBP1, SYNC, MICU3, NAMPT, SLC16A4, SKI, GPR160, C1QA, LCP1, MRAP2, LEP, COL4A5, H2BC12L, SGCB, FBLN5, ARRB2, MICAL2, ST6GAL2, WASL, LBH, TLR1, PCDH10, C11orf96, CD33, SPRY4, SLC39A11, CAPG, STK38L, EVA1C, RPS6KA1, IGFBP7, SCD, IL10RA, HSD3B7, PPP1R3C, PKIG, RAB42, VCAN, HCK, TSPAN2, HS2ST1, LDOC1, HMCN1, DYSF, SLC24A3, SLC43A2, PILRA, BGN, CD80, TCN2, CAVIN1, SLC37A2, AQP1, LY96, ISG20, EFHD1, PKDCC, HAVCR2, LGALS9, FRY, FCGRT, CSRP2, AMOTL2, CNN3, NOX4, ACOT13, BID, ACE, ID4, ME2, SDC1, CD38, PNMA8A, PXDN, GJA1, SGCD, RNPEP, MAPK13, TTLL7, MILR1, MAGEF1, TANC1, NFIB, EPHX1, DERL3, MZB1, PLSCR4, PARM1, MRGPRF, SLC7A8, PCDHGA4, DZIP1, PLD3, BIN2, SAMSN1, H2BC12, TGFB1I1, BLVRB, PARVA, LY86, PRELP, INHBA, FXYD6, CCL23, MFGE8, MCOLN1, FCRL5, FOXC1, TPST2, CTSD, CXCL8, DIXDC1, GRN, MYH10, SPARC, CHSY3, CD14, CXCL3, RCAN2, NAGA, CDH2, MSRB3, HS3ST2, MPEG1, PPP1CA, CCL18, NAP1L3, TYROBP, SGCE, SIGLEC7, CCRL2, FHOD3, MEGF6, MPDZ, ADPGK, NR1H3, C2, NFIL3, FXYD5, SYNM, PIM2, MPP1, ANO1, PTHLH, RARRES1, PCDH7, RGN, HSPA2, FERMT2, C5AR1, CDH13, SUGCT, FSTL1, AJUBA, DPP4, RNF180, SSPN, CAV2, PLA2G15, CD300C, AEBP1, CTSG, PYCARD, YAP1, OXCT1, FCER1G, PPP1R13L, TREM2, SMOC2, FBXO32, FUOM, SYNPO2, CSF1R, RAI2, KMO, TTYH3, STON1, PEAR1, LARP6, PLAUR, GAS7, LHFPL6, FAM20A, AP2S1, CD86, S100A9, TPM1, PLS3, FIBIN, PLEKHO2, GULP1, CAP2, CALD1, ECM2, DDR2, HOMER1, PLN, ATP6V0C, CSPG4, OGN, PEPD, NINJ2, ZNF385A, CD37, FMOD, GM2A, LNP1, ITGBL1, COL14A1, PDGFA, DOK2, PMEPA1, SLC14A1, ATP6V0D2, RBMS3, CRISPLD1, HLA-DMA, INMT, AOPEP, CYP27A1, GATA6, HAPLN3, MAN2B1, MAP1B, ITGA10, IDH1, LTBP2, SECTM1, SLC2A10, SLC15A3, COX7A1, C1QTNF2, PRKG1, RAC2, NPL, UCP2, HPCAL1, GLT8D2, CD52, PRDM16, CCDC3, B3GNT8, FZD6, GPR183, CD28, AQP9, LILRB5, MS4A4A, CRYBB1, NOP10, PRDM6, DKK3, EFEMP1, TPRG1, FAM114A1, LAIR1, ABHD12, CX3CL1, FDX1, ATP6V0B, RAB7B, TRPC1, GLUL, COMMD9, ABHD3, ACP2, PYGL, ENAH, COL16A1, PDZRN3, ASAP2, PGR, EFEMP2, GLA, SASH3, SIGLEC9, PFN2, P2RX4, SUSD5, ITGA1, SLC31A1, MAP9, TMEM47, TBC1D2, PAWR, LIMCH1, EFS, NHS, CXCL16, DHRS9, PIK3AP1, RBM20, EXT1, CALHM5
Column: medi-102-e34918-s004.xlsx-Supplemental_Table_S4-DEGs-Unnamed_2

Genes (8): C5AR1, SIGLEC9, FPR3, RAC2, CTSG, AQP9, DYSF, MAPK13
Column: medi-102-e34918-s005.xlsx-Supplemental_Table_S5-DE-NRG-Table_S5_The_detailed_information_of_eight_differently_expressed_NRGs_DE-NRGs

Genes (67): TLR8, MAPK3, CTSG, CEACAM3, CLEC6A, TLR7, ITGAM, KCNJ15, CSF3, MGAM, FCAR, MMP9, SIGLEC5, HMGB1, AKT2, CRISPLD2, TLR2, CYBB, IRAK4, CD93, IL6, TNF, ELANE, SIGLEC14, PIK3CA, CSF3R, FPR1, MPO, PDE4B, CXCR2, MTOR, FCGR3B, MAPK1, MME, IL17A, RIPK3, CYP4F3, SLC22A4, AKT1, RIPK1, TLR4, CREB5, TNFRSF10C, FPR2, PADI4, KCNN3, PTAFR, ITGB2, DNASE1, CXCR1, HPSE, F3, LILRB2, BST1, G0S2, SELP, SELPLG, DYSF, SLC25A37, ALPL, ATG7, CXCL8, CPPED1, ENTPD4, IL1B, S100A12, TECPR2
Column: medi-102-e34918-s001.xlsx-Supplemental_Table_S1-NRGs-previous_studies

Genes (188): H2BC26, ACTG1, MAPK14, GP1BA, H2BW2, H2BC21, ITGA2B, H2BC4, H3-3A, HDAC1, HAT1, H2AC18, PLCG2, AGER, H2BC10, H3C4, H2AC19, PPIF, FPR2, ITGB2, AZU1, H4C15, MAP2K1, H2AC4, H4C8, HDAC3, H3C8, H2BC1, HDAC9, SELP, H2AZ1, PIK3CB, SYK, H3C11, H3C15, CAMP, CASP4, TLR4, NCF4, H4C7, H4C13, H2AB1, H2AC17, H2AC7, MPO, PLCG1, VDAC3, H4C6, PIK3CA, CLCN4, IGH, H4C12, MAPK1, TLR7, H2BC9, H2BC8, CYBA, VDAC2, HDAC7, ACTB, FCGR1A, VWF, H2BW1, AQP9, H2AB2, FCGR3A, ITGAL, FGB, H3C6, CLCN3, H2BC13, NFKB1, PRKCB, C5, H2AC16, SLC25A31, H2AZ2, H3C1, H2BC6, H2BK1, MAPK13, C3, H2AC21, NCF1, HDAC11, HDAC8, PLCB2, H2AC13, H4C11, H2AC15, HMGB1, MAPK11, PRKCA, H3C3, MAPK12, H4C14, CLCN5, HDAC4, FGG, H2BC3, PIK3R2, ITGAM, HDAC2, CASP1, FGA, PLCB4, ITGB3, H2AC25, VDAC1, H3-4, FCGR3B, H2BC11, H3C10, H2BC12L, RELA, AKT1, PIK3R1, H2AB3, HDAC10, MACROH2A2, H2BC7, FPR1, NCF2, H4C5, H2AC12, H2BC12, MAP3K7, H2AC6, H3C7, H2AJ, PRKCG, PADI4, H4C9, CLEC7A, CR1L, HDAC6, PLCB3, H3C14, H2BC14, H2BC18, MACROH2A1, HDAC5, FPR3, H2AC14, CTSG, H2AC1, RAC1, CR1, FCGR2A, H4C2, PIK3CD, H4C1, H2BC5, H2AC11, H3C12, H4C3, MAPK3, SELPLG, GSDMD, H2AC8, AKT3, CYBB, H2AX, ATG7, SLC25A4, H2AC20, H2BC17, SLC25A5, SIGLEC9, H3-3B, H3C2, TLR8, H3C13, SRC, MTOR, PIK3R3, AKT2, RAC2, SLC25A6, PLCB1, MAP2K2, ELANE, C5AR1, RAF1, TLR2, H2BC15, H3-5, H4C4
Column: medi-102-e34918-s001.xlsx-Supplemental_Table_S1-NRGs-KEGG_hsa04613

Genes (231): H2BC17, CPPED1, FPR3, PIK3R2, H3C10, SRC, SLC25A5, MAP2K2, PIK3CB, MGAM, H2AC20, SYK, PRKCB, SIGLEC14, GP1BA, ITGAL, CLEC6A, TLR7, H2BC12L, FGG, H3C14, H4C15, PLCB4, H2BC3, H2BC7, MAPK11, H4C6, H2AC12, HDAC8, CYBA, HDAC4, SIGLEC9, SLC25A6, ELANE, MAPK3, AZU1, H2AZ2, H2AC13, H2BC21, RAC1, H4C2, H3C6, IGH, PIK3R1, MPO, ALPL, H3C7, AQP9, MACROH2A1, PDE4B, PIK3CA, HDAC5, H2AC4, H3C15, VDAC1, S100A12, SLC25A4, HMGB1, H4C5, DNASE1, ITGAM, H3-4, FCGR3B, TLR2, PLCB2, H2AB3, H3-5, PLCG2, LILRB2, CXCR2, HDAC1, H2AC7, PRKCG, H2BW1, H4C14, TECPR2, H4C11, CD93, H2AZ1, FCAR, PTAFR, H2AC14, H4C8, CLCN5, HDAC2, MAPK1, H2AC21, CXCL8, H2AC15, C5AR1, TLR8, PLCB3, PIK3CD, H2BC18, HAT1, PPIF, CYP4F3, KCNN3, H4C1, H3C11, CEACAM3, SLC25A31, RAC2, CSF3, HDAC10, IRAK4, ITGB2, ATG7, AKT2, FCGR2A, HPSE, AKT3, H2BW2, MME, HDAC9, H2BC4, H2BC26, FCGR1A, MAPK13, H3-3B, H2BC8, H3C12, FPR2, H2BC10, SLC25A37, H4C3, FGA, H3C8, H2BC11, H4C12, NFKB1, CR1, MACROH2A2, H2BC12, H3C4, CLCN4, H2AC16, VDAC2, H4C9, ENTPD4, MAP3K7, SELP, H2AX, TNFRSF10C, PLCB1, G0S2, F3, HDAC7, H2BC14, TNF, VDAC3, PIK3R3, H2BK1, H2AB2, H2AC11, CLCN3, VWF, H2AB1, AKT1, CSF3R, HDAC11, CR1L, HDAC6, AGER, CTSG, H2BC13, MAPK14, BST1, H4C4, MTOR, CLEC7A, MAPK12, H3-3A, H2AC19, CRISPLD2, NCF4, ITGA2B, H2AC6, ACTG1, RIPK1, SIGLEC5, IL17A, H2BC5, SELPLG, PADI4, C3, ACTB, PLCG1, FCGR3A, MMP9, C5, H2AC25, NCF1, CAMP, GSDMD, H2AC18, H2AJ, RAF1, FGB, H3C3, CXCR1, HDAC3, ITGB3, FPR1, KCNJ15, CASP1, SLC22A4, CREB5, H2BC9, RELA, H2AC17, H2BC1, H3C2, H2AC1, H2AC8, H3C1, PRKCA, NCF2, CASP4, H4C13, RIPK3, CYBB, DYSF, H3C13, H2BC15, H2BC6, TLR4, MAP2K1, IL6, H4C7, IL1B
Column: medi-102-e34918-s001.xlsx-Supplemental_Table_S1-NRGs-integration

Paper: PMC10519497
